Paper: PMC12509967
Source: Rummagene, which extracts columns of genes from supplementary tables. Genes are given as human symbols even where the study used another organism, and not in the table's order.

Column: phmt-16-249.nxml-Table_1-Gene
Genes (6): ADGRG3, CDA, DHRS13, DYSF, GAPDH, NQO2
